Paper: PMC7873355
Gene lists read by software from the paper's tables and supplementary files (Rummagene). Names were converted to human gene symbols, whatever the organism studied; row order is not kept.

Column: Table_3.XLSX-A-Gene
Caption: study, we prioritized 188 putatively pathogenic variants found in 28 genes in 140 cases (**Supplementary Table 3**)  Click here for additional data file
Genes (28): EPHA3, EPHB2, FGF2, SRC, MFGE8, LUM, PIK3CA, CSF1R, ICAM5, ICOSLG, MPO, CD36, EFNB2, PIK3R1, APOE, HGF, CDK2, RPS6KA3, MAPK8, ERAP1, HMGB1, PTGS2, COLEC12, LRPAP1, PROS1, ACVR1B, PLCG1, THBS1

Column: Table_3.XLSX-B-Gene
Caption: study, we prioritized 188 putatively pathogenic variants found in 28 genes in 140 cases (**Supplementary Table 3**)  Click here for additional data file
Genes (8): CSF1R, EPHA3, CD36, PIK3R1, ERAP1, APOE, PROS1, HGF

Column: Table_3.XLSX-B-Solved_gene
Caption: study, we prioritized 188 putatively pathogenic variants found in 28 genes in 140 cases (**Supplementary Table 3**)  Click here for additional data file
Genes (8): PNPLA6, SPG11, SLC25A15, SPG7, CYP7B1, CLN5, TTPA, ATM

Column: Table_4.XLS-Sheet0-Gene_symbol
Caption: (43). We queried bioinformatic tools to identify available druggable targets in our dataset (see **Supplementary Table 4**)  Click here for additional data file
Genes (13): CSF1R, MAPK8, CDK2, MPO, FCGR1A, EPHA3, FAS, HGF, SRC, IL6R, PIK3CA, FGF2, CXCL12

Column: Table_2.XLSX-Foglio1-Unnamed_1
Caption: and downregulation and a strict statistical significance threshold (p-value < 0.01) for all comparisons. **Supplementary Table 2**  Click here for additional data file
Genes (130): NRP1, APOE, SERPINF1, CTSH, CNTN2, IL6, ALCAM, S100A4, DBNL, ICOSLG, ERAP1, CTF1, FAP, CD36, PGD, ECM1, ACP1, CTSA, B2M, HGF, ALB, ADGRE2, SERPINA7, CHGA, UNC5C, ICAM5, DPT, PLK1, PYY, FCGR1A, COLEC12, SFRP1, CCL13, TGM3, ACAN, RPS6KA3, STUB1, VIP, UBC, ACVR1B, ADAM9, LRPAP1, EPHA2, FAS, MAPKAPK3, MICB, SPOCK2, CCL20, CXCL12, FGF2, FGF12, IL20, FTCD, SPHK1, LAYN, C1R, CNTN1, PRKCI, LCN2, NSFL1C, NME2, TPSB2, PLCG1, NR1D1, SNCA, NOTCH3, UBB, HDGFL2, NCAM1, NPPA, EFNB2, PTN, LTF, SPARC, CDON, PTGS2, THBS1, FSTL1, MAPK8, CSF1R, MRC2, FLRT3, CXCL11, TYMS, NAGK, COL23A1, HTRA2, TIMP1, CA13, DCTPP1, SRC, LUM, ROR1, GHRL, RASA1, MFGE8, HK2, KLK7, NAAA, CMA1, CTSS, CHST15, LTA, CRISP3, KIF23, PF4, H1-2, EPHA3, ARPP19, PROS1, CST3, COL18A1, NOTCH1, IMPDH1, HMGB1, KIRREL3, ADCYAP1, MPO, STC1, CTSV, RET, SERPIND1, ESD, SIGLEC14, F9, ADAMTS4, GAPDH, ARID3A, UFC1, EPHB2
